Source: Rummagene, which extracts columns of genes from supplementary tables. Genes are given as human symbols even where the study used another organism, and not in the table's order.

Genes (10): CROT, DCAKD, DOCK1, ITGA9, KAZN, PLCL2, PPP2R3B, PRDM2, RGS17, SEMA6D
Column: 13073_2019_Article_654.nxml--GENE
Caption: in this setting, and 168 genes were differentially expressed between these two groups (Table **5**)  List of genes differentially expressed in the indicated cell linesMSS vs MSIABCB6ACAD11ACOT8AHCYL2ALDH6A1AMACRAOC1APBB3ARHGAP18ATOX1ATP5EATP9AB2MB4GALT5BCL2L15BCL9LBPTFP1C15orf52C20orf24C6orf48CAPGCCDC71LCCND3CCPG1CD59CD82CDKN2ACEACAM1CEACAM6CGNCHKACHMP4BCLDN1CLDN3COL17A1COTL1CPNE1CPT1BCTSACTSDCTSHCTSSCTSVCTSZCUEDC1CXXC5CYB5D1CYFIP2DAB2IPDCBLD2DDX27DNTTIP1DPEP1DYNLRB1EDN1EMP1EPB41L1EPB41L4A-AS1EPS8L1FCGRTFECHFKBP1AFZD7GABBR1GABREGCATGLS2GNEGSNHELZ2HIST1H2ACHIST1H2BDHIST1H2BKHIST2H2AA3HIST2H4AHSPA1AHSPB1HSPH1IDH2IDSIFI6IRF1KRT20KRT23LAMC2LFNGLGALS1LINC01089LIPGLPCAT2LRRC75A-AS1LRRC8ALTBP3LY6ELY75MACF1MALLMAP7D1MAPRE3MDM2MGLLMIR4435-2HGMMP14MOCOSMORC4MUC20MYBL2MYL5NABP1NDUFC2OXR1PDP1PEA15PFDN4PIGTPLA2G6PLS3PMEPA1PMLPOLE4PPM1MPPP1R14DPPP1R18PRADC1PRAP1QPCTQPRTREG4ROMO1RPL22L1RPL32P29S100A11S100A2S100A4SDC4SESN2SGK2SLC20A2SLC2A1SLC39A5SLC6A6SNHG8SNORA73BSPINK1STAT1SULT2B1SUPT4H1SYT7TCF7TFF1TGFBITIMP2TM4SF1TMEM52TMPRSS4TNFSF9TRIM7TSPAN6TUBA4ATUBE1TXNDC9UCA1UCP2UNC13DVAMP8VOPP1ZMYND8ZNFX1Hypermutated vs non-hypermutatedABHD12AKR1C3AMNANXA6ARHGEF10ARL4CATP8B1BCAS4BCL2L1BNIP3C2orf54C7orf50CFDCST3CYTORDBNDD2DGAT2DHRS3EHD1FAHFAM84BFKBP10FUNDC2FUNDC2P1GABARAPL1GPC1HSD11B2IFI27IFI27L2IGFBP4IL33ISG15ITGA3ITGB5KIFC3KLK6KRT80LITAFLTBP4LY6G6DMBOAT2MCRIP1MDKMELTFMOSPD1PHLDB1PLAURPLTPPOLD4PRDX5PRR15PRSS23PSMA7PSMB10RASL11ARGCCRGMBRHODRTFDC1SLC2A4RGSLC2A8SLCO1B3SMAD3SMIM22TACSTD2TMEM176ATMEM176BTMEM185ATNFRSF14-AS1TNFRSF1BTRIB1TSC22D1TUBB2AVEGFBVSIRZFP90EVOLVING-CRC vs STABLE-CRCAHI1FAT1GTF3AIGFBP6PAMPLA2G2ASLC7A11TUBA1AVEGFA

Genes (240): ABCB6, ABHD12, ACAD11, ACOT8, AHCYL2, AHI1, AKR1C3, ALDH6A1, AMACR, AMN, ANXA6, AOC1, APBB3, ARHGAP18, ARHGEF10, ARL4C, ATOX1, ATP5F1E, ATP8B1, ATP9A, B2M, B4GALT5, BCAS4, BCL2L1, BCL2L15, BCL9L, BNIP3, CAPG, CCDC71L, CCDC9B, CCND3, CCPG1, CD59, CD82, CDKN2A, CEACAM1, CEACAM6, CFD, CGN, CHKA, CHLSN, CHMP4B, CLDN1, CLDN3, COL17A1, COTL1, CPNE1, CPT1B, CST3, CTSA, CTSD, CTSH, CTSS, CTSV, CTSZ, CUEDC1, CXXC5, CYB5D1, CYFIP2, DAB2IP, DBNDD2, DCBLD2, DDX27, DGAT2, DHRS3, DNTTIP1, DPEP1, DYNLRB1, EDN1, EHD1, EMP1, EPB41L1, EPS8L1, FAH, FAT1, FCGRT, FECH, FKBP10, FKBP1A, FUNDC2, FZD7, GABARAPL1, GABBR1, GABRE, GCAT, GLS2, GNE, GPC1, GSN, GTF3A, H2AC18, H2AC6, H2BC12, H2BC5, H4C14, HELZ2, HSD11B2, HSPA1A, HSPB1, HSPH1, IDH2, IDS, IFI27, IFI27L2, IFI6, IGFBP4, IGFBP6, IL33, IRF1, ISG15, ITGA3, ITGB5, KIFC3, KLK6, KRT20, KRT23, KRT80, LAMC2, LFNG, LGALS1, LIPG, LITAF, LPCAT2, LRATD2, LRRC8A, LTBP3, LTBP4, LY6E, LY6G6D, LY75, MAB21L4, MACF1, MALL, MAP7D1, MAPRE3, MBOAT2, MCRIP1, MDK, MDM2, MELTF, MGLL, MMP14, MOCOS, MORC4, MOSPD1, MUC20, MYBL2, MYL5, NABP1, NDUFC2, OXR1, PAM, PDP1, PEA15, PFDN4, PHLDB1, PIGT, PLA2G2A, PLA2G6, PLAUR, PLS3, PLTP, PMEPA1, PML, POLD4, POLE4, PPM1M, PPP1R14D, PPP1R18, PRADC1, PRAP1, PRDX5, PRR15, PRSS23, PSMA7, PSMB10, QPCT, QPRT, RAB5IF, RASL11A, REG4, RGCC, RGMB, RHOD, ROMO1, RPL22L1, RTF2, S100A11, S100A2, S100A4, SDC4, SESN2, SGK2, SLC20A2, SLC2A1, SLC2A4RG, SLC2A8, SLC39A5, SLC6A6, SLC7A11, SLCO1B3, SMAD3, SMIM22, SPINK1, STAT1, SULT2B1, SUPT4H1, SYT7, TACSTD2, TCF7, TFF1, TGFBI, TIMP2, TM4SF1, TMEM176A, TMEM176B, TMEM185A, TMEM52, TMPRSS4, TNFRSF1B, TNFSF9, TRIB1, TRIM7, TSC22D1, TSPAN6, TUBA1A, TUBA4A, TUBB2A, TUBE1, TXNDC9, UCP2, UNC13D, VAMP8, VEGFA, VEGFB, VOPP1, VSIR, ZFP90, ZMYND8, ZNFX1
Column: 13073_2019_Article_654.nxml--gene_id

Genes (565): ABCA1, ABCA2, ABCA5, ABCC3, ABCC5, ABCE1, ABCG8, ABHD2, ACE, ACOXL, ACSS3, ACTBL2, ACTG1, ADAM11, ADAMTSL2, ADGRV1, ADH7, AGGF1, AHNAK, AKAP8L, ALCAM, ALDH3B1, ALG8, ALG9, ALOX12B, AMOTL2, AMPH, ANKRD13A, ANKRD39, APCS, APTX, ARHGEF11, ASB6, ASPM, ASXL3, ATG2A, ATOH8, ATP1B4, ATP7A, ATXN7L2, AUH, AUNIP, B3GNT9, B4GALT4, BAG4, BCAS1, BCL9L, BICRA, BLTP2, BMF, BOC, BPTF, BRAT1, BSN, C14orf39, C3AR1, C9, CABS1, CAMSAP3, CAPN8, CAPS2, CATSPERB, CATSPERT, CBARP, CBFA2T3, CC2D2A, CCDC110, CCDC136, CCDC148, CCDC170, CCDC27, CCDC42, CCDC77, CCDC88C, CD163L1, CDC14A, CDC42EP1, CDH24, CDSN, CELSR3, CENPF, CEP112, CEP170, CEP170B, CEP72, CEP83, CFAP46, CFI, CFTR, CHAT, CHD2, CHRND, CHRNG, CIP2A, CKAP2L, CKAP5, CLCNKA, CLDN19, CLDN34, CLEC12A, CLIP1, CLPTM1, CLVS1, CMBL, CNTNAP5, COG7, COL11A2, COL15A1, COL4A4, COL6A2, COLEC11, COPB2, COX10, CPB1, CPLANE2, CPNE3, CPT1B, CRIP1, CSHL1, CSMD2, CSNK1D, CST5, CUL7, CYP2A7, CYP2U1, CYP4F12, DAOA, DCAF11, DCBLD2, DDX31, DEAF1, DENND2A, DENND2B, DENND3, DEPDC5, DFFB, DLX3, DMP1, DNAH10, DNAH12, DNAH17, DNAH8, DNASE1L2, DND1, DOCK10, DOK7, DQX1, DRC2, DSP, DSTYK, E2F1, EAF1, ECM1, EDC4, EEF1B2, EEF2K, EFS, EGR1, EIF2AK4, EIF2B5, EIF4G1, ELAVL2, ELN, ENO4, EP400, EPN3, EPOR, ERBB3, ERCC6, ESPNL, ESYT1, EXD2, EXTL3, FAM120A, FAM135B, FAM170B, FAN1, FBXL7, FBXO44, FCAMR, FEM1A, FGD5, FGF2, FKBP9, FLT3, FMN2, FOXK1, FOXK2, FREM1, FSIP2, FSTL4, FTCD, FYB1, GBA1, GGTLC2, GNRH1, GPATCH1, GPD2, GPI, GPLD1, GPR162, GPR61, GPRASP1, GPRIN3, GRAMD1C, GRHL3, GRIA4, GRIN2B, GRIN2C, GRIN3B, GRK5, GRPEL1, HMBS, HOOK2, HPD, HSPG2, HTR1F, HTR3D, HTT, HYCC2, ICE1, ID4, IGSF5, IKBKB, IL10RA, IL17RE, IL5RA, IMPDH2, INCENP, INPP5E, INTS13, IRF7, ISM1, ITPKB, KCND3, KCNH1, KCNMB2, KCTD7, KHK, KIAA0586, KIF15, KIF23, KIF7, KLHDC8A, KLHL38, KLHL7, KMT2D, KPNA2, KRT16, KRT74, KRT83, KRTAP1-1, KRTAP1-3, KRTAP10-12, KRTAP3-2, KRTAP3-3, LAMB2, LAMB3, LAMC1, LAMC3, LCE3E, LDLRAD3, LENG8, LENG9, LGALSL, LHX2, LILRB4, LIMD1, LMO7, LMTK3, LOX, LRRK2, LRRN2, LRSAM1, LTBP4, LY6G5C, MAB21L2, MACF1, MAG, MAN2A1, MAN2A2, MAPKBP1, MEGF6, MFSD6L, MGAT4C, MIB2, MICAL3, MINAR1, MINDY1, MKLN1, MLXIPL, MMP3, MMP8, MMRN1, MOB2, MROH2A, MRPL30, MSH2, MSH6, MSTO1, MTFR1L, MTHFSD, MTMR2, MUC16, MUC2, MUC3A, MUC7, MYH1, NANS, NBAS, NCEH1, NCOA1, NCOA6, NCOR1, NDST3, NDST4, NDUFV1, NECTIN4, NEDD1, NIT1, NLRP4, NMRK2, NPHS1, NR1H4, NRDC, NRG2, NSUN2, NUP160, NUP214, NWD2, NXNL1, NXPH1, NYNRIN, OBSL1, OGT, OPHN1, OR2H2, OR2T2, OR2T35, OR4N5, OR51F2, OR52J3, OR5H6, OR5J2, OR6C3, OR7C1, ORC1, OTOF, P2RX2, P2RX7, P3H1, PAPPA2, PARP16, PCDHB4, PCNT, PDE6B, PDIA2, PDIA3, PEG3, PELP1, PFKFB3, PHF12, PIEZO2, PIGR, PIGX, PKD1, PKD2L1, PKHD1L1, PKN1, PLA2G2E, PLCH2, PLEC, PLIN4, PLK1, PLXDC1, POFUT2, POLR1B, POU2F2, POU2F3, PPFIA4, PPP1R3E, PPP6R2, PRAMEF1, PRB1, PRB2, PRDM2, PRDM9, PRG4, PRKD3, PRKDC, PRR3, PRRC2A, PRRX1, PTGIR, PTPDC1, PTPN18, PTPRO, PTPRQ, PTTG1IP, PXDN, PYCR3, RAB28, RABL3, RAMP2, RBL1, RBMX, RBPJ, RDH8, RECQL4, REPS2, RGS12, RHBDF1, RIMKLA, RIMS1, RIOX1, RIPK4, RNF135, RNPEPL1, ROBO3, RSRC2, RTP5, RUBCN, RUFY2, RYR1, S100A1, SACK1E, SAE1, SART1, SASH1, SBF1, SBK2, SCAF1, SCN5A, SCRIB, SCYL3, SELENON, SEMA3D, SEMA4F, SERPINE2, SETD4, SFR1, SH3D19, SHANK3, SHOC1, SHPRH, SHROOM3, SIGLEC11, SLC15A3, SLC22A5, SLC25A29, SLC25A47, SLC28A3, SLC2A14, SLC36A4, SLC38A5, SLC39A8, SLC45A2, SLC4A2, SLC4A8, SLC5A3, SLF1, SMARCAD1, SMARCD3, SMOC1, SNRPN, SNTG2, SPATA21, SPATA31D1, SPEF2, SPTBN5, SRCIN1, STARD13, STEAP4, STK16, STK31, STK32C, STKLD1, SYNJ2, SYPL2, SYT14, SYT16, SYT6, SYT7, SZT2, TAF1L, TAS1R2, TATDN3, TBC1D1, TCF7L1, TEX44, TGM5, THSD1, TKT, TMED5, TMEM131, TMEM68, TMPRSS11D, TMPRSS13, TNC, TNFRSF11A, TNRC18, TNRC6C, TOB2, TOP6BL, TPCN1, TPSG1, TRIM16, TRIM33, TRIM37, TRNT1, TRPM1, TSC22D4, TTLL10, TTLL2, TTN, TUBGCP6, UBAC1, UBE2E1, UBE2G2, UBR4, UGT2B15, UGT2B28, UNC119B, UNC13B, USH2A, USP36, USP37, USP39, USP6, UTF1, UVRAG, WAC, WDFY2, WDR72, WNT11, XPNPEP1, XPO1, XPR1, YKT6, YOD1, ZC3H10, ZDHHC8, ZFC3H1, ZFHX3, ZMYND11, ZNF134, ZNF256, ZNF3, ZNF358, ZNF417, ZNF426, ZNF468, ZNF514, ZNF518B, ZNF568, ZNF578, ZNF596, ZNF608, ZNF613, ZNF683, ZNF7, ZNF836, ZNF846, ZPBP2, ZPR1
Column: 13073_2019_654_MOESM2_ESM.xlsx-C10_tsv-gene_name
Caption: performed on all models. Using previously developed computational tools and bioinformatic algorithms [13, 14, **2**]  Single nucleotide variants and frameshifts of 64 CRC cell lines at T0. (XLSX 9992 kb)

Genes (634): A2M, ABCA13, ABCA4, ABCB5, ABCC4, ACAN, ACAP3, ACSM3, ACTB, ACVR2A, ADAM32, ADAMTS20, ADAMTS7, ADAMTSL4, ADAT1, ADCY10, ADD2, ADGRL2, ADGRL4, AFAP1, AFM, AGFG1, AGMAT, AGRN, AHNAK2, ALDH1B1, ALDOB, ALMS1, AMIGO3, AMOTL1, ANK2, ANKRD30B, ANKRD39, ANKRD60, APC, APC2, APOBEC3G, ARAP2, ARAP3, ARHGAP23, ARHGAP25, ARHGAP29, ARHGEF17, ARMCX4, ARPP21, ARSB, ARSI, ASTN2, ATAD3C, ATCAY, ATG16L1, ATG9A, ATXN1, AVPR2, BAHCC1, BAZ2A, BCO1, BLTP1, BMP2K, BNC2, BOD1L1, BOP1, BPNT1, BRCA2, BRSK2, BST1, BTNL9, C16orf54, C1orf116, C2CD4D, C3orf52, C3orf70, C4BPA, C9orf50, CACNA1D, CACNA2D1, CACNA2D4, CALR3, CASP2, CASZ1, CBX2, CC2D1B, CCNJL, CCNL1, CCSER1, CD163L1, CD2AP, CDC42EP1, CDH19, CDK12, CDSN, CEACAM6, CECR2, CEL, CELSR3, CEMIP, CEP70, CERKL, CFAP47, CHIT1, CHRNG, CHUK, CIC, CKMT1B, CLCA4, CLIC2, CLPP, CLPTM1L, CLVS1, CMYA5, CNGA4, CNGB1, CNTNAP2, CNTNAP3B, COL20A1, COL4A3, COL6A3, COL7A1, COL8A2, COMMD10, CPNE1, CPSF1, CRB1, CROCC, CSMD1, CXCL14, CYB5R4, CYP3A7-CYP3A51P, CYP4F22, DBH, DCAF12, DCAF12L2, DCTN1, DDX17, DDX31, DENND2D, DMKN, DNAJC13, DNASE1L2, DOCK1, DPYD, DRC5, DROSHA, DSG4, DSP, DST, DZANK1, EBF1, EFCC1, EFHB, ELL2, EMILIN3, EML4, ENPP4, EPB41L3, EPCIP, EPHA6, EPHB1, ERBB3, ERCC4, ESPL1, ESX1, ETV7, EXD1, EXOC3L4, FADS6, FAR1, FARP1, FASTKD1, FAT4, FBRSL1, FBXO44, FBXW8, FCRL1, FGD3, FGD5, FGFRL1, FKBP15, FKBP9, FLG, FMC1-LUC7L2, FMN2, FNDC1, FRAS1, FRMD1, FRMD4A, FRMPD1, FSIP2, GAB4, GALC, GALNT15, GALNT4, GALNTL6, GAPVD1, GARIN5B, GATA1, GBA2, GBE1, GCDH, GFER, GGN, GIMAP7, GJC2, GNA14, GNB4, GNPTAB, GOLGA3, GPBP1L1, GPC2, GPR150, GPR17, GPR39, GPRC6A, GRID1, GRIN3B, GSG1, GSTK1, GSTM3, GTF2E2, GTF2H1, GTF3C5, GTPBP2, HCN4, HDAC9, HECTD2, HELT, HERC1, HERC5, HIPK3, HIVEP1, HLA-A, HMBOX1, HMCN2, HNF1A, HNRNPF, HOXB2, HOXD10, HSD17B11, HYOU1, IARS1, ICE1, IDI1, IGSF8, IL17RA, ILDR1, INSL5, IQGAP2, IREB2, IRF1, IRS1, ITGA7, ITGB6, KCNAB1, KCNH6, KCNT1, KCP, KCTD19, KDM4D, KIAA1586, KIF14, KIF15, KIF1B, KIF21A, KLHDC4, KLHDC8B, KLHL24, KLHL35, KLHL36, KLK3, KMO, KMT2E, KPRP, KRABD3, KRAS, KRT4, KRT82, KRTAP12-3, L1CAM, LAMA2, LAMB1, LAMB2, LAMC1, LAMC2, LAT, LDB3, LEMD3, LIFR, LIMS2, LMF2, LOX, LPAR3, LPIN3, LPO, LRP1B, LRP2, LRRC32, LRRC8A, LRSAM1, LRTM2, LRTM3, LSM14A, LTBP2, LZTS1, MACC1, MAEA, MAML1, MAML2, MARCHF10, MARCO, MARK1, MAST3, MAZ, MCF2, MDN1, MGA, MGAM, MGAT5B, MINAR1, MIPEP, MRPL48, MSS51, MT1HL1, MTMR12, MTMR6, MUC16, MUC3A, MUC5B, MUC6, MXRA5, MYO7A, NACAD, NAT16, NBEAL1, NCAPG2, NCKAP5, NDST3, NDST4, NDUFAF4, NDUFS7, NDUFV3, NEGR1, NEK5, NFKBIE, NID1, NIPAL2, NLGN1, NOM1, NPHP3, NPM3, NSUN6, NT5DC1, NUAK1, NUBP2, NUDT6, NUMA1, OBSCN, OPTC, OR10G8, OR1S1, OR2K2, OR2S2, OR4X2, OR51B5, OR5M11, OTOA, OTOG, OTOGL, PABPC3, PADI1, PALMD, PANK4, PARP4, PAXX, PCDH15, PCDH8, PCDHA4, PCDHA8, PCDHB3, PCDHGA2, PCDHGA5, PCDHGB1, PCED1B, PCNT, PCSK2, PDE10A, PDE4D, PDGFRL, PDK3, PDZRN3, PERP, PGGHG, PHRF1, PIEZO2, PIF1, PIK3C2B, PIK3C2G, PIK3CA, PIWIL1, PKD1, PKD2, PKP4, PLAC9, PLEC, PLEKHA5, PLEKHA7, PLEKHG1, PLEKHG3, PLPP6, PLSCR4, PLXNA2, PNISR, PNPLA7, PODNL1, POFUT4, POLD2, POLR3G, POM121C, PPAN-P2RY11, PPHLN1, PRAMEF11, PRAMEF8, PRB1, PRB2, PRDM11, PRDM9, PREP, PREX1, PRG4, PRKAR2B, PRSS2, PRUNE2, PSMB11, PTCH1, PTCHD1, PTCHD4, PTPRK, PTPRN2, PXN, RAB11FIP1, RAB30, RAB8A, RAD17, RAD18, RBBP8NL, RBM34, RBM6, RCC1, RCE1, REDIC1, RFTN1, RFX1, RHOT1, RILPL2, RIPOR3, RND3, RNF152, RNF212, RSPH6A, RYR1, RYR2, SACK1H, SACS, SASH1, SAXO6, SBK2, SCAF1, SCAMP4, SCCPDH, SCLY, SCML4, SCN11A, SCN2A, SCN7A, SCN9A, SCRIB, SDK1, SDK2, SEL1L, SEL1L3, SEMG1, SENP1, SERF2, SERPINB4, SEZ6L, SGCB, SHOC1, SIGIRR, SIGLEC11, SIRAL2, SLAIN2, SLC1A6, SLC22A5, SLC27A3, SLC2A11, SLC34A3, SLC41A3, SLC44A3, SLC46A3, SLC7A3, SLC9B2, SLITRK6, SMC2, SNORC, SNUPN, SORL1, SOX13, SOX4, SPAG9, SPATA17, SPATA31E1, SPATA31F1, SPG11, SPMAP2L, SPOCK2, SRRM3, STEAP1B, STK32C, STRC, SUCLG1, SUN1, SUN2, SVEP1, SYMPK, SYNE1, SYNJ1, SYNM, SYT13, SYTL1, TACC3, TAS2R1, TAS2R14, TAX1BP1, TBC1D5, TBKBP1, TCEAL4, TEC, TESMIN, TEX36, TG, TGFB1I1, THBS2, THPO, TMEM108, TMEM131, TMEM132D, TMEM174, TMEM255B, TMEM259, TMPRSS15, TNFRSF21, TNKS, TOPBP1, TOR1AIP2, TP53, TP73, TPCN2, TPO, TPST1, TRIM16, TRIM71, TRIP12, TSPAN15, TSPYL6, TTF2, TTN, TUT4, TUT7, TXNDC16, UBL4B, UBR5, UBXN7, UCMA, UGT3A2, UNC5CL, UNC80, URB2, USP20, USP26, USP36, USP53, UTP20, VANGL1, VARS1, VNN2, VOPP1, VPS13A, VPS28, VPS8, VWDE, WASL, WDFY4, WDR25, WDR27, WDR43, WDR55, WEE2, WIZ, XDH, XIRP1, XIRP2, ZBBX, ZBTB39, ZBTB4, ZC3H15, ZCCHC24, ZDBF2, ZFHX4, ZFP36L2, ZFYVE1, ZKSCAN7, ZNF157, ZNF16, ZNF248, ZNF256, ZNF304, ZNF33A, ZNF469, ZNF486, ZNF497, ZNF502, ZNF518A, ZNF546, ZNF566, ZNF592, ZNF778, ZNF780A, ZNF780B, ZNF790, ZNF804A, ZNF816-ZNF321P, ZNF91, ZSWIM9, ZXDA, ZXDC
Column: 13073_2019_654_MOESM2_ESM.xlsx-C106_tsv-gene_name

Genes (579): A1CF, AARS2, ABCA1, ABCA13, ABCA8, ABCC3, ABCC9, ABHD11, ABO, ACO2, ACOT11, ADAM11, ADAM33, ADAMTS16, ADARB2, ADGRA1, ADGRV1, ADH1C, AFDN, AFMID, AGA, AGBL1, AGRN, AHI1, AIFM3, AK9, AKAP6, AKAP9, AKNAD1, ALOX12B, AMY1A, AMZ1, ANK2, ANKLE1, ANKRD26, ANKRD27, ANKRD30A, ANKRD44, ANKS6, ANXA4, APAF1, APC, APMAP, APOBEC3B, APOBR, ARHGAP31, ARHGDIA, ARID1B, ARID3A, ARID5A, ASB10, ASL, ASPDH, ASTN1, ASTN2, ATP10A, ATP1A3, ATP2B2, ATP9A, ATRN, BATF2, BICC1, BLVRB, BOD1L1, BRINP1, BRIP1, BTAF1, C10orf71, C15orf62, C19orf53, C1orf94, C6, C6orf118, CABLES1, CACNA1D, CACNA1I, CAPN10, CAPN8, CARHSP1, CASKIN1, CATSPERT, CBX2, CCDC180, CCDC40, CCNA1, CD276, CD44, CDH23, CEL, CELSR2, CEMIP, CEP78, CFC1, CFC1B, CGNL1, CHL1, CHN1, CHRM2, CHRND, CHST12, CIMIP1, CIMIP2B, CIZ1, CKM, CLEC4D, CLMP, CLN5, CLSTN1, CLTB, CNBD1, CNR1, COL11A2, COL14A1, COL15A1, COL22A1, COL9A3, COX10, CR1L, CRISP1, CSMD3, CST5, CTNNA2, CUL9, CXCL10, CYBA, CYP27B1, CYP2A13, CYP2A7, CYP2B6, CYP2F1, CYP46A1, DACH2, DCTN1, DDN, DENND6B, DEPDC1B, DHX57, DICER1, DIP2B, DNAH17, DNAH7, DNAJC21, DNMT3A, DPP6, DPRX, DPYSL5, DRC11, DRD4, DRP2, DSG3, DTHD1, DUOX2, DYNC1LI1, ECPAS, EFCAB12, EIF4ENIF1, EIF6, ELFN1, ENPP6, EPB41L1, EPPK1, EPS15L1, ERG28, ESRRG, ETV4, EVC, EXO1, EXOSC4, EYA3, EYS, F11R, FAM186A, FAT4, FCGBP, FFAR4, FGD6, FHDC1, FIBCD1, FIMP1, FLNA, FLT1, FLT3LG, FLYWCH1, FMN2, FOLR3, FOXL2NB, FOXN2, FRAS1, FREM3, FYB2, GAK, GARRE1, GATM, GEMIN5, GFAP, GJB2, GLMP, GMEB2, GOLGA6L2, GOLGB1, GPAA1, GPR179, GPRIN1, GRB14, GRB7, GRIP1, GSAP, GTF2IRD2, HACD1, HAT1, HBM, HCRTR2, HGFAC, HGH1, HIVEP1, HLA-A, HMGCS1, HSDL2, HSF1, HSPA6, HSPB8, HTR1D, HTR3E, HYDIN, ICE1, IFT88, IGDCC4, IGLL1, IGLON5, IGSF9, IMPG2, IQCH, IRF2BPL, IRS2, ITGAE, ITPK1, KCNA5, KCNC2, KCNC4, KCNH3, KCNK13, KCNK15, KCNV2, KDM2B, KDM7A, KIF18B, KIF1A, KIR2DS2, KLHL1, KLHL31, KLHL6, KRAS, KRT34, KRT74, KRTAP10-1, KYAT3, LAMP3, LCE5A, LDHD, LIMD1, LPA, LRP2, LRP3, LRRC4B, LRRN4CL, LRRTM3, LY6K, LYSMD4, MAML3, MAN2B2, MAP4K1, MAPKAP1, MATN4, MBLAC2, MED30, MEGF9, MESP2, METTL4, MGA, MGAT5B, MICAL3, MIOX, MISP, MLN, MMEL1, MMP21, MRI1, MRPS17, MRPS22, MRTFA, MSH6, MSI2, MTMR9, MUC12, MUC16, MUC17, MUC2, MUC3A, MUC4, MUC5B, MUC6, MUC7, MYADML2, MYH7, MYH9, MYO15A, MYO18B, MYO1G, MYO5A, MYO7B, N4BP2, NABP2, NAV3, NDFIP2, NEBL, NEK1, NEMP2, NEURL2, NFASC, NFE2L2, NIBAN1, NKD2, NME9, NOL8, NOTCH2, NOTUM, NPPB, NR2C1, NRIP1, NRXN1, NSMAF, NT5C1A, NTSR2, NUDT16L1, NUP188, OBSCN, OGFRL1, OPA1, OPCML, OPN1SW, OR2A5, OR4K1, OR4K13, OR4X2, OR51I2, OR5L2, OR5P3, OR6P1, OSBPL10, OSBPL2, OTUD3, OVOL3, OXTR, P2RX5, P2RX6, P2RX7, PABPC3, PABPC4L, PAQR7, PARD6B, PCDHA11, PCDHA5, PCDHA9, PCDHB10, PCDHGB1, PCF11, PCSK4, PDE1C, PDRG1, PDS5B, PER3, PEX6, PIAS4, PIGG, PIWIL1, PKHD1L1, PKN1, PKNOX2, PLAA, PLB1, PLCE1, PLCG1, PLEKHM2, PLIN1, PLXNA4, PMPCA, POLR1A, POM121, POU4F3, PPFIA3, PPFIA4, PPP1R3A, PPRC1, PRB1, PRB2, PRDM4, PRKCE, PRKCG, PRKCZ, PRPH, PRSS2, PRUNE2, PTCH1, PTCH2, PTPRC, PTPRG, PTPRQ, PTPRU, PXDN, PYGO2, RAB11B, RBMS2, RFX6, RIMS1, RIOK2, RNF169, RNF213, ROCK2, RPH3A, RPN2, RPS24, RTEL1, SACK1C, SAMD9, SATB1, SBK2, SCN1B, SCTR, SECISBP2, SELENOM, SEMA3F, SEMA4B, SERPINA10, SETDB1, SF3B1, SGK2, SH2B3, SHD, SHISA8, SIRAL2, SIRPA, SIX3, SLC1A2, SLC22A16, SLC24A2, SLC25A20, SLC25A38, SLC25A47, SLC28A1, SLC34A3, SLC39A5, SLC45A1, SLC45A3, SLC7A9, SLTM, SMARCAD1, SMG8, SMPDL3A, SNAPC4, SNRPN, SNX17, SOX3, SP4, SPAG17, SPATA2, SPATA31A6, SPATA31F1, SPATC1, SPEG, SPHKAP, SPMAP2L, SPTB, SPTBN4, SPTLC2, ST8SIA2, STAG3, STARD3, STK32C, STPG3, STRC, SUPT4H1, SUSD2, SYNPO, SZT2, TAAR6, TACC2, TANK, TBR1, TCF20, TCF7L2, TDP1, TET1, TFR2, TG, TGFBRAP1, TGM6, THNSL2, THOC2, THOC5, TKTL2, TLN1, TLNRD1, TMC6, TMEM131, TMEM178A, TMEM200A, TMEM200B, TMEM245, TMEM43, TMUB1, TNRC6C, TOPBP1, TP53, TPI1, TPSD1, TPTE, TRAF1, TRIM22, TRIM24, TRIM37, TRIML2, TRIOBP, TRMT44, TRMT9B, TRNAU1AP, TRPM1, TSGA10, TTBK1, TTN, UBE2E1, UBR1, UNC79, UNKL, UPK3BL1, USH2A, USP24, VCAM1, VGLL4, VKORC1, VWA3B, VWC2L, VWF, WDR3, WFS1, WT1, XKR4, ZBTB47, ZDHHC20, ZFHX2, ZFYVE26, ZMYM2, ZNF142, ZNF154, ZNF208, ZNF212, ZNF219, ZNF234, ZNF317, ZNF319, ZNF326, ZNF341, ZNF358, ZNF365, ZNF382, ZNF417, ZNF514, ZNF536, ZNF568, ZNF680, ZNF717, ZNF736, ZNF749, ZNF772, ZNF780B, ZNF808, ZNFX1, ZSCAN5B, ZSWIM5, ZSWIM9
Column: 13073_2019_654_MOESM2_ESM.xlsx-C125PM_tsv-gene_name

Genes (639): A3GALT2, ABCA13, ABCA2, ABCA7, ABCA8, ABCC5, ABCF1, ABL1, ABLIM1, ACAN, ACTL7B, ACVR2B, ADAM11, ADAM18, ADAM21, ADAMTS10, ADAMTS13, ADAMTS18, ADAMTS3, ADAMTSL2, ADCY2, ADCY5, ADD2, ADGRA3, ADGRE1, ADGRE3, ADNP, ADRA2B, AGBL1, AGFG1, AGRN, AHNAK, AHRR, AK2, AKAP1, AKAP11, AKAP6, AKAP8, ALCAM, ALOX5, ALPP, AMIGO1, AMN, AMOTL1, ANK3, ANKAR, ANKMY1, ANKRA2, ANKRD36, ANO5, AP3B2, APC, API5, ARHGAP40, ARHGDIG, ARHGEF1, ARHGEF17, ARHGEF28, ARID1B, ARID4A, ARL4D, ARSJ, ART1, ASCL2, ASPM, ASS1, ASXL1, ATAD2B, ATCAY, ATF2, ATF6B, ATOH8, BACH2, BBOF1, BEND7, BFSP2, BLCAP, BLM, BLTP3B, BMP10, BOD1L1, BRCA2, BRSK2, BSN, C11orf68, C1orf167, C20orf141, CACNA1A, CACNA1E, CACTIN, CADM2, CAPN9, CASZ1, CCDC149, CCDC170, CCDC77, CCNE2, CD163L1, CD72, CDH4, CDK2AP2, CDT1, CEACAM18, CEBPB, CEP128, CEP131, CEP162, CEP170, CEP250, CEP350, CFAP44, CFB, CGAS, CHD4, CHI3L2, CHRNA5, CHTF18, CLEC11A, CLTCL1, CNNM1, CNTNAP1, COL11A1, COL18A1, COL4A3, COMP, CPED1, CPNE4, CRISPLD1, CRTAC1, CRYBG3, CSMD1, CSPG4, CSPP1, CTNND2, CTNS, CTXN1, CXCL12, CYP11B2, CYTL1, DAG1, DAGLA, DAND5, DCT, DDI2, DEFB118, DENND2C, DGKE, DGLUCY, DHRS7C, DISP1, DLG5, DLL1, DNAAF1, DNAH10, DNAH11, DNAH14, DNAH3, DNAH6, DNASE1L2, DNM2, DOCK10, DOCK2, DOHH, DPY19L1, DSP, DST, DTL, DXO, ECPAS, EDC4, EFCAB13, EFS, EGF, ELL2, ELN, EMC7, ENDOU, ENG, ENOX1, EPPK1, ERG, ERICH6, EXOC6, EXOSC9, F12, F7, FAM163B, FAM171B, FAM177B, FAM20C, FAM47C, FANCM, FBN3, FBXL13, FBXL6, FBXO10, FBXO22, FBXO24, FBXW7, FCN2, FCSK, FGD3, FGD4, FGD5, FITM1, FLG2, FLI1, FLT4, FN1, FNBP1L, FNDC3B, FOLR3, FOXG1, FOXO1, FPGT-TNNI3K, FREM1, FRYL, GABRA5, GABRQ, GAL3ST3, GALNT9, GAMT, GATA5, GBP3, GGCX, GJD2, GMPPA, GNL1, GOLGA6D, GPAA1, GPR141, GPSM1, GRB14, GRIN2A, GSTA4, GSTA5, GTPBP4, GUCY1A1, HAUS6, HCAR2, HECTD1, HEY1, HIVEP3, HLA-DMB, HLA-DQB1, HLA-E, HMCN2, HOXA10, HOXC10, HR, HS6ST2, HSF2BP, HSPA8, HSPG2, HTR4, ICE1, IFT54, IL12RB1, IL24, IL38, IMPG1, INHBE, INTS12, INVS, IQGAP1, ISM2, IST1, ISYNA1, ITGAM, ITGB2, ITIH5, ITPR1, ITPR3, ITSN1, IZUMO1, JPH3, KALRN, KANK1, KCNA5, KCNB1, KCNJ2, KCNK18, KDM4D, KDM5A, KIF11, KIF24, KIF25, KIR3DL3, KMT2C, KRT24, KRT32, KRT35, KRT71, LAMB1, LAMC3, LATS1, LCOR, LGR6, LIMD1, LIN37, LINGO2, LPAR6, LRIT3, LRRC24, LRRC41, LRRC69, LRRN1, LRRN2, LTO1, LVRN, LY9, LYSET, LYZL1, MAEA, MAGI3, MAML2, MAMSTR, MAN2B1, MAP2, MAP4K5, MAP7D3, MAPK13, MARK1, MATCAP1, MCOLN3, MDC1, MEGF6, MESP1, MGP, MIB2, MMP19, MPHOSPH8, MRPS25, MSLN, MUC2, MUC3A, MUC5B, MUC6, MYH1, MYH14, MYH9, MYLK, MYO18A, MYO1A, MYO1C, MYO1D, MYO7B, MYO9A, MZT2B, NAGS, NAT10, NBEA, NBR1, NCAN, NCAPD2, NCK1, NCOA1, NCOA6, NDFIP2, NDST4, NEB, NECTIN2, NEFM, NEU4, NFASC, NFATC3, NIBAN2, NID1, NID2, NIPA1, NLRP2, NLRP6, NMBR, NPAS3, NRAS, NREP, NRXN1, NSF, NUB1, NUP188, NUP214, OCIAD1, OGFOD3, OLFM4, OLFML2B, OPRK1, OR1J2, OR2AG2, OR2C1, OR2F2, OR2L5, OR2T2, OR4A15, OR4C16, OR4K17, OR8H1, OR9I1, OSBPL5, OSBPL6, OSBPL8, OVCH1, P2RX6, PABPC3, PACSIN1, PADI6, PAGR1, PATZ1, PCDHA11, PCDHA4, PCDHB12, PCDHB7, PCDHB8, PCLO, PCNX2, PDCD11, PDE3A, PDGFRB, PDS5A, PFAS, PHLDB1, PHYKPL, PIK3C2B, PIP4K2C, PIP4P2, PITRM1, PKD1, PKN3, PLA2G3, PLB1, PLCH2, PLEKHH1, PLEKHM3, PLEKHS1, PLS1, PLXNA2, PLXNC1, PMEL, PMS1, PNMA8A, PPFIA4, PPIP5K1, PPP1R16B, PPP1R36, PPP2R3A, PRB1, PRB2, PRB3, PRG4, PRKDC, PRR3, PRRC2A, PRRC2C, PRSS2, PRX, PSAP, PSMB11, PSMD1, PSME4, PTCD3, PTGER4, PTGES, PTPN14, PYHIN1, QKI, R3HCC1L, R3HDM1, RAB34, RABEPK, RAMP1, RAPGEF2, RAPGEF3, RAPGEF4, RASA1, RBBP6, RBBP8NL, RBPJ, RC3H1, RCAN1, RGPD3, RHBDF2, RIC3, RILP, RIPOR1, RNF213, ROBO2, ROBO3, ROBO4, RP1L1, RPF1, RPH3A, RPH3AL, RPS6KC1, RTEL1, RTN4RL1, RYR1, RYR2, RYR3, SALL1, SBF1, SCN10A, SCN4A, SCPEP1, SCUBE1, SDHA, SEMA4F, SETX, SHANK2, SHANK3, SHARPIN, SIPA1L2, SKIC2, SLC12A5, SLC13A5, SLC26A1, SLC27A5, SLC35B2, SLC35G2, SLC39A6, SLC49A3, SLC4A5, SLC67A1, SLC6A1, SLC6A3, SLC9A7, SLIT3, SLITRK1, SLITRK6, SMAP2, SMCHD1, SNX27, SNX29, SOX6, SPAG17, SPATA31D1, SPINT1, SPOCK1, SPTBN1, SRRM2, STAC3, STAG1, STAM, STARD13, STK32B, SUGP1, SUSD1, SVEP1, SWAP70, SYMPK, SYNE2, SYNJ2, SYNM, SYTL1, TAF1C, TAGLN2, TAS2R31, TAS2R42, TAS2R43, TBC1D1, TBX4, TDRD9, TENM4, TGFBR2, THAP2, THSD1, TIAM1, TIAM2, TIGD1, TJP1, TK2, TMEM108, TMEM132C, TMEM181, TMEM213, TNFAIP6, TNXB, TOGARAM2, TOX3, TP53, TPBG, TPD52, TRIB1, TRIM21, TRIM24, TRIM31, TRIM36, TRIM41, TRIP10, TST, TTC31, TTC4, TTI1, TTN, TUBB3, TUT1, TUT7, UBFD1, UBR4, UBXN8, UGT2A1, UNC79, URAD, URGCP, USH2A, USP42, USP53, VGLL4, WDR19, WDR86, WDR87, WFS1, WLS, WNK3, WNT10A, WNT3A, ZAP70, ZBTB49, ZC3H4, ZFHX3, ZFHX4, ZFP36L2, ZNF225, ZNF235, ZNF292, ZNF384, ZNF385D, ZNF502, ZNF521, ZNF534, ZNF594, ZNF638, ZNF641, ZNF646, ZNF655, ZNF670, ZNF730, ZNF778, ZNF831, ZSWIM8, ZXDC
Column: 13073_2019_654_MOESM2_ESM.xlsx-C32_tsv-gene_name

Genes (554): A3GALT2, A4GNT, ACMSD, ACSF3, ACSM2B, ACSM5, ADAM8, ADAMTS4, ADAMTS5, ADCY10, ADCY5, ADD2, ADGRF3, ADGRL2, ADPRH, ADPRM, AEN, AFG2A, AFG3L2, AGBL1, AHNAK, AIFM3, AK9, AKAP3, AKNA, ALG1L2, ALKBH7, ALS2, ANGPTL6, ANKDD1B, ANKEF1, ANKRD17, ANKRD50, ANKS1A, ANKS3, ANO3, APBB1IP, APC, APOA4, APPL1, ARFGEF3, ARFIP1, ARHGAP30, ARMC9, ASXL2, ATP9B, AURKC, BARX1, BCAM, BCAS3, BCL3, BCL9, BICRA, BKGD, BLOC1S3, BMP2K, BMP5, BRPF3, BRWD1, BSN, BTBD6, BTN2A2, BUB1, C1R, C9orf50, CA2, CACNA1B, CACNA1H, CALCOCO1, CAMSAP1, CAPN12, CAPN14, CASP1, CASR, CATSPER2, CBLB, CCDC180, CCDC88C, CCRL2, CD109, CD1E, CD276, CD83, CD9, CDH10, CDH23, CDHR3, CDK18, CEL, CELSR1, CENPF, CENPO, CFAP100, CFAP161, CFAP43, CFAP61, CGN, CGNL1, CHD7, CHD9, CHPF2, CHST10, CIAO3, CIDEA, CLCN2, CLDN3, CLEC16A, CLIP2, CLPX, CLSTN2, CLSTN3, CMIP, CNGB1, CNKSR2, CNOT1, CNOT3, COL18A1, COL20A1, CPNE3, CPXM2, CRB2, CRY2, CRYGD, CRYM, CSF1R, CSKMT, CSTPP1, CUBN, CX3CR1, CYP24A1, CYP2C8, CYP4V2, DACT2, DAOA, DAZAP2, DBH, DCAF12L2, DCAKD, DCD, DCDC2C, DCHS2, DDI1, DENND3, DERA, DHX34, DHX8, DIDO1, DIP2B, DIS3L2, DNAH1, DNAH8, DNAH9, DNAJB8, DNM2, DSP, DSPP, DUSP2, DVL3, DYNC2H1, E2F7, EDC4, EFCAB6, EFHB, EIF2AK4, ELOVL5, ENGASE, EPHA4, EPHA7, ERC2, ERLIN2, ETV3, EXTL1, FAM135A, FAM47E, FASTKD2, FBN1, FBN2, FBRSL1, FBXL14, FCAR, FCRL1, FGFR2, FLT4, FMN2, FNDC1, FOCAD, FRAS1, FRMD4A, FUT2, GABBR2, GABRA5, GARIN5B, GART, GCN1, GDE1, GFPT2, GJD4, GLG1, GLIS2, GPLD1, GPNMB, GPRC5D, GRAMD1B, GREB1, GRIK1, GRIN3B, GRIPAP1, GRK7, GSE1, GSTT2, GTPBP8, GZMK, H1-1, H1-2, H2AX, H4C5, H4C9, HACL1, HBA1, HDAC3, HEBP2, HECW1, HIVEP1, HIVEP3, HLA-A, HMCN1, HMGN5, HPS5, HS3ST5, HS6ST1, HSD11B1L, HTRA1, IDH2, IFT140, IGF2R, IGSF10, IGSF9, IL10RB, IL1R2, IMPG2, INPP4B, INPP5D, IRF8, ITPRID1, JARID2, JMJD8, KATNIP, KAZN, KBTBD8, KCNJ8, KDM5C, KIAA1217, KIAA1755, KIF26B, KIF7, KIR2DS4, KLHDC7B, KMT2A, KMT2D, KRT20, KRT77, KRTAP1-1, KRTAP21-1, KRTAP4-4, LAMC1, LBP, LIMCH1, LIMD2, LIPE, LMF2, LNP1, LOXHD1, LPIN2, LRFN5, LRGUK, LRP1B, LRRC47, LRRIQ1, MAGEE2, MAGI3, MAN2C1, MAP3K19, MAPK8IP2, MARCO, MCRIP1, MED12L, MEF2B, MICA, MINAR1, MIOX, MLLT10, MMP17, MPRIP, MRPS5, MTMR11, MTUS2, MUC2, MUC21, MUC3A, MUC4, MUC5AC, MUC5B, MXRA5, MYCBP2, MYH1, MYH14, MYH6, MYL7, MYO18A, MYO19, MYO1E, NALF2, NBPF3, NCAPH2, NCKAP5, NCR2, NEB, NECTIN2, NELFB, NELL1, NEU3, NFASC, NHSL1, NID1, NIM1K, NMUR1, NOD2, NOS1, NOS2, NOX3, NPHS1, NSUN2, ODC1, OGFRL1, OR10A5, OR10K2, OR11H4, OR1L4, OR2AG2, OR2H2, OR2L3, OR4C45, OR4D9, OR5V1, OR9Q1, ORC2, OSCAR, OTOA, OTOG, OXER1, P2RX7, P2RY13, PALMD, PARD6G, PARP1, PAX1, PBXIP1, PCDHA11, PCDHA6, PCDHB15, PCDHGB1, PCMT1, PCSK5, PDIA2, PDIA5, PDK1, PDPK1, PDPR, PER1, PHACTR3, PHTF2, PIGO, PKD1, PKD1L1, PKD2L1, PKP3, PKP4, PLCH2, PLEC, PLG, PLIN1, PLXDC1, POLD1, POLR3B, PPP1R13B, PRAF2, PRAME, PRB2, PRG4, PRR35, PRSS35, PSEN2, PTGFRN, PTH2R, PTPRQ, PUS10, PXMP4, QRSL1, R3HCC1L, RAB39B, RAB40A, RAG1, RANGAP1, RASA2, RASEF, RBM12B, RC3H1, RCE1, RECQL4, RECQL5, RFX3, RGS12, RHOXF2, RIPOR3, RNF111, RNPEP, RPL27A, RSBN1L, RSL24D1, RTN4IP1, RTP5, S100A12, SACS, SAGE1, SAXO1, SCAP, SCO2, SDCBP2, SECTM1, SGSH, SGSM1, SHANK1, SHROOM2, SIGLEC5, SLAIN1, SLAMF6, SLC13A4, SLC16A8, SLC25A43, SLC26A1, SLC2A1, SLC2A8, SLC35E2B, SLC7A14, SLIT1, SLITRK3, SMAD5, SMPD4, SMUG1, SNAPC4, SNIP1, SNRNP70, SNX12, SNX14, SOS1, SP3, SP9, SPAG5, SPAG9, SPATA2L, SPATA31D1, SPPL2C, SPTBN5, SSNA1, ST14, ST6GAL2, STK31, STUB1, STX11, STXBP5L, SULT2B1, SUZ12, SYCE2, SZT2, TANC1, TASOR2, TBC1D10C, TBC1D32, TBC1D4, TCHH, TDO2, TEKT3, TERF2IP, TEX55, TJP2, TLR7, TMC8, TMEM132A, TMEM168, TMEM178B, TMEM184C, TMEM218, TMEM220, TNK2, TNRC18, TNRC6B, TONSL, TOPORS, TOX, TPGS1, TPGS2, TPH1, TPH2, TRAPPC12, TRHR, TRIM32, TRIM59, TSHZ1, TSHZ3, TSPAN19, TSPAN32, TSPAN4, TTC39B, TTI1, TTLL6, TTN, TUBAL3, TWSG1, UBN2, UGT2A1, ULK3, UNC13B, UNC13C, UNC80, UPF1, UQCRC1, UROC1, VCAN, VCX3B, WDR36, WDR7, XIRP1, XIRP2, ZAN, ZBTB4, ZFHX3, ZFTRAF1, ZKSCAN1, ZNF174, ZNF208, ZNF221, ZNF230, ZNF234, ZNF430, ZNF469, ZNF497, ZNF548, ZNF560, ZNF564, ZNF574, ZNF691, ZNF70, ZSCAN31, ZSWIM6
Column: 13073_2019_654_MOESM2_ESM.xlsx-C70_tsv-gene_name

Paper: PMC6599263 (part 1 of 14)
